Gene lists read by software from the paper's tables and supplementary files (Rummagene). Names were converted to human gene symbols, whatever the organism studied; row order is not kept.

Genes (5): ALDH1L1, DNMT1, DNMT3B, MTHFR, MTR
Column: pgpm-15-9.nxml--Gene
Caption: The genotypic distributions of all SNPs were not biased in HWE (**Table 1**)  Information on the Included Genetic VariationsMTRMTHFRALDH1L1DNMT1DNMT3B

Paper: PMC8761026
